Paper: PMC11728515
Source: Rummagene, which extracts columns of genes from supplementary tables. Genes are given as human symbols even where the study used another organism, and not in the table's order.

Column: pharmaceutics-16-01506.nxml-Table_1-Formulation_Code
Genes (10): ATP5PF, F10, F11, F12, F2, F3, F5, F7, F8, F9

Column: pharmaceutics-16-01506.nxml-Table_3-Formulation_Code
Genes (6): ATP5PF, F2, F3, F5, F7, F8

Column: pharmaceutics-16-01506.nxml-Table_5-Unnamed_0
Genes (9): ATP5PF, F10, F11, F12, F3, F5, F7, F8, F9
